Gene lists read by software from the paper's tables and supplementary files (Rummagene). Names were converted to human gene symbols, whatever the organism studied; row order is not kept.

Genes (149): ALDOA ANAPC16 ANKRD37 ARF4 ARID5B ARMC10 ATF4 ATP6V0E1 ATRX AURKAIP1 B4GALT1 BACH1 BCL7C BMI1 BPNT2 BRD2 C12orf57 C1orf122 CAMTA1 CAPNS1 CCDC85B CD44 CDKN1A CERCAM CHMP4B CHST12 CLIC4 COBLL1 COX7A2 CTSH CXCR4 CYC1 CYRIA DAP DDT DENND1B DNAJB9 EIF1 EIF2S2 EIF4G2 EPN1 ERLEC1 FBH1 FKBP1A FNDC3B GFER GSPT1 H1-4 HCST HERPUD1 HINT1 HMGN2 HMGN3 HSF1 HSP90B1 HSPB1 HYI ID1 IRAK1 JSRP1 KLHL5 LCN8 LMNA LSR MAFF MAP2K1 MEF2C MRPL51 MRPL52 MT-ND4L MT-ND6 MXI1 MZB1 NBEAL1 NBPF14 NDUFS6 NOP53 NR3C1 NSMCE3 PARVB PCGF5 PELI1 PIK3CG PLEK PLK3 PNOC PNP PNPLA2 POLR1D POLR2J PPP1CC PRDM1 PRDX1 PSMB9 QPCT R3HDM4 RAB1A RAD23B RALBP1 RALY RAPGEF1 REEP3 RHOH RPL10 RPL15 RPL22L1 RPL23A RPLP2 RPS11 RPS16 RPS18 RPS27L RPS4X RSRP1 RTF1 SAR1B SDF4 SEC24D SLAMF7 SLC38A2 SMCHD1 SMDT1 SNRPN SPATS2 SRSF5 SRSF7 SRSF8 STARD7 STK4 STRBP SYNGR1 SYTL1 TAGAP TGFBR3L TMEM243 TPM4 TPST2 TRAF4 TSC22D3 TXNDC15 TXNRD1 TYMP UAP1 UBC UBE2J1 UFM1 WHAMM YBX3 ZBP1
Column: BLOOD_BLD-2024-025643-mmc7.xlsx-Foglio1-Unnamed_1

Paper: PMC12824670
